Paper: PMC5302747
Source: Rummagene, which extracts columns of genes from supplementary tables. Genes are given as human symbols even where the study used another organism, and not in the table's order.

Column: proteomes-01-00040.nxml--Name_in_database
Caption: Based on PLS-DA, we propose 15 proteins, listed in **Table 2**  Best candidates selected by PLS-DA for triage and prognosis of radiation-induced skin burnsName in DBMax fold change (p < 0.05)APOA1APOEAPOHF10C1RC7CFHCFIFETUBMug1PANK4PRDX2PLGSerpina3k-
Genes (31): A2M, ACTB, AFM, AHSG, APOA1, APOE, APOH, AZGP1, C1R, C1S, C3, C4A, C7, CFH, CFI, CLU, F10, FETUB, GC, GPLD1, HP, HPX, ITIH4, KNG1, ORM1, PANK4, PLG, PON1, PRDX2, SERPINA1, SERPINC1

Column: proteomes-01-00040.nxml--Unnamed_2
Genes (12): APOA1, APOE, APOH, C1R, C7, CFH, CFI, F10, FETUB, PANK4, PLG, PRDX2

Column: proteomes-01-00040-s003.xls-Supplemental_Table_S3-Unnamed_9
Caption: compare the levels of proteins between the different groups of individuals are given in **Supplemental Table S3**  Click here for additional data file
Genes (20): A2M, ACTB, AHSG, APOA1, APOE, APOH, AZGP1, C4B, CFH, ERVMER34-1, FETUB, ITIH4, KNG1, MRS2, ORM1, PANK4, PLG, PON1, PRDX2, SLC25A6
